Source: Rummagene, which extracts columns of genes from supplementary tables. Genes are given as human symbols even where the study used another organism, and not in the table's order.

Genes (63): ANPEP, AXL, AZU1, CASP3, CCL15, CCL16, CCL24, CD163, CD93, CDH5, CHI3L1, CHIT1, CNTN1, COL1A1, CPA1, CPB1, CSTB, CTSD, CTSZ, CXCL16, DLK1, EGFR, F11R, FABP4, FAS, GDF15, GP6, HSPG2, ICAM2, IGFBP1, IGFBP2, IGFBP7, IL18BP, IL6R, KLK6, MB, MEPE, MMP2, MMP3, MPO, PCSK9, PECAM1, PGLYRP1, PI3, PLAUR, PON3, PRTN3, RARRES2, RETN, SCGB3A2, SELE, SIRPA, SPON1, SPP1, TFF3, TFPI, TIMP4, TNFRSF10C, TNFRSF1A, TNFRSF1B, TNFSF13B, TRAP, TREML2
Column: Data_Sheet_1.docx-3-Protein
Caption: through a standardized validated questionnaire based upon the public health agency of Sweden (17) (**Supplementary Table 1**)  Click here for additional data file

Genes (8): CD163, CSTB, FABP4, PI3, PLAUR, SPON1, TFF3, TIMP4
Column: fcvm-09-843029.nxml--Unnamed_0
Caption: proteins with their full names included in the analyses, is presented in the Supplementary **Table 4**  Logistic regression analysis examining the association of proteins predictive of cardiovascular disease to physical inactivity (up to 1 h vs. more than 1 h a week)TIMP4ST2PI3TRTFF3CD163CSTBGal-3FABP4U-PARSPON1IGFBP-2

Paper: PMC8899472
